Paper: PMC4459808
Source: Rummagene, which extracts columns of genes from supplementary tables. Genes are given as human symbols even where the study used another organism, and not in the table's order.

Column: pone.0129096.s003.docx-0-Gene_symbol
Caption: to be human-specific sequence (TaqMan gene Expression Assays). All analyzed genes are listed in **S2 Table**  List of TaqMan gene expression assays from Applied Biosystems.(DOCX)  Click here for additional data file
Genes (8): ACAN, ACTB, BGLAP, CFD, COL11A1, PPARG, RUNX2, SOX9
